Source: Rummagene, which extracts columns of genes from supplementary tables. Genes are given as human symbols even where the study used another organism, and not in the table's order.

Genes (11): BIRC6 MEX3C RNF169 SH3RF1 SH3RF3 TRIM24 UBR3 UBR5 ZFP91 ZNF598 ZNRF2
Column: 44318_2023_18_MOESM1_ESM.pdf-0-Gene_name

Paper: PMC10897158
